Gene lists read by software from the paper's tables and supplementary files (Rummagene). Names were converted to human gene symbols, whatever the organism studied; row order is not kept.

Genes (1443): A4GALT, A4GNT, AACS, AADAC, AADAT, AANAT, AASS, ABAT, ABCA1, ABCB11, ABCB4, ABCC1, ABCC3, ABCC4, ABCC5, ABO, ACAA1, ACACA, ACACB, ACAD10, ACAD11, ACAD8, ACAD9, ACADM, ACADS, ACADSB, ACAT1, ACAT2, ACHE, ACLY, ACMSD, ACO1, ACO2, ACOT12, ACOT2, ACOT8, ACOX1, ACOX2, ACOX3, ACP1, ACP2, ACSL1, ACSL3, ACSL4, ACSL5, ACSM1, ACSS1, ACSS2, ACY1, ACY3, ACYP1, ACYP2, ADA, ADCY1, ADCY10, ADCY2, ADCY3, ADCY4, ADCY5, ADCY6, ADCY7, ADCY8, ADCY9, ADH1A, ADH1B, ADH1C, ADH4, ADH5, ADH6, ADH7, ADHFE1, ADK, ADSL, ADSS1, ADSS2, AGA, AGL, AGMAT, AGPAT1, AGPAT2, AGPAT3, AGPAT4, AGPAT5, AGPS, AGXT, AGXT2, AHCY, AHCYL1, AHCYL2, AICDA, AK1, AK2, AK3, AK4, AK5, AK7, AKR1A1, AKR1B1, AKR1C1, AKR1C4, AKR1D1, AKR7A2, ALAD, ALAS1, ALAS2, ALDH18A1, ALDH1A1, ALDH1A2, ALDH1A3, ALDH1B1, ALDH1L1, ALDH2, ALDH3A1, ALDH3A2, ALDH3B1, ALDH3B2, ALDH4A1, ALDH5A1, ALDH6A1, ALDH7A1, ALDH9A1, ALDOA, ALDOB, ALDOC, ALG1, ALG10, ALG12, ALG2, ALG3, ALG5, ALG6, ALG8, ALOX12, ALOX12B, ALOX15, ALOX15B, ALOX5, ALPG, ALPI, ALPL, ALPP, AMACR, AMD1, AMDHD2, AMPD1, AMPD2, AMPD3, AMT, AMY1A, AMY2A, AMY2B, ANPEP, AOC1, AOC2, AOC3, AOX1, APRT, AQP8, AQP9, ARG1, ARG2, ARSA, ARSB, ASAH1, ASL, ASMT, ASNS, ASPA, ASRGL1, ASS1, ATIC, ATP10A, ATP1A1, ATP1A2, ATP1A3, ATP1A4, ATP1B1, ATP1B2, ATP1B3, ATP1B4, ATP2B1, ATP2B2, ATP2B3, ATP2B4, ATP4A, ATP4B, ATP5F1A, ATP5F1B, ATP5F1C, ATP5F1D, ATP5F1E, ATP5MC1, ATP5MC2, ATP5MC3, ATP5ME, ATP5MF, ATP5MG, ATP5PB, ATP5PD, ATP5PF, ATP6V0A1, ATP6V0A2, ATP6V0A4, ATP6V0B, ATP6V0C, ATP6V0D1, ATP6V0D2, ATP6V0E1, ATP6V1A, ATP6V1B1, ATP6V1B2, ATP6V1C1, ATP6V1C2, ATP6V1D, ATP6V1E1, ATP6V1E2, ATP6V1F, ATP6V1G1, ATP6V1G2, ATP6V1G3, ATP6V1H, ATP8A1, AUH, AZIN2, B3GALNT1, B3GALT4, B3GALT5, B3GALT6, B3GAT1, B3GAT2, B3GAT3, B3GNT2, B3GNT3, B3GNT4, B3GNT5, B3GNT6, B3GNT7, B3GNT8, B4GALNT1, B4GALT1, B4GALT2, B4GALT3, B4GALT5, B4GALT7, B4GAT1, BAAT, BBOX1, BCAT1, BCAT2, BCKDHA, BCKDHB, BCO1, BDH1, BHMT, BHMT2, BLVRA, BLVRB, BPGM, BPNT1, BTD, C1GALT1, CA1, CA12, CA13, CA14, CA2, CA3, CA4, CA5A, CA5B, CA7, CA9, CAD, CANT1, CAT, CBR1, CBS, CD38, CDA, CDIPT, CDO1, CDS1, CDS2, CEPT1, CERK, CERT1, CES2, CH25H, CHAT, CHDH, CHIA, CHIT1, CHKA, CHKB, CHPF2, CHPT1, CHST1, CHST11, CHST12, CHST13, CHST14, CHST2, CHST3, CHST4, CHST5, CHST6, CHST7, CHSY1, CHSY3, CKB, CKM, CKMT1A, CKMT1B, CKMT2, CLC, CLYBL, CMAS, CMPK1, CNDP1, COASY, COMT, COMTD1, COQ2, COQ3, COQ6, COQ7, COX4I1, COX4I2, COX5A, COX5B, COX6A1, COX6A2, COX6B1, COX6B2, COX6C, COX7A1, COX7A2, COX7A2L, COX7B, COX7B2, COX7C, COX8A, COX8C, COXFA4, CPOX, CPS1, CPT1A, CPT1B, CPT1C, CPT2, CRAT, CRLS1, CROT, CS, CSAD, CSGALNACT1, CSGALNACT2, CTH, CTPS1, CTPS2, CTSA, CYB5D1, CYBRD1, CYC1, CYP11A1, CYP11B1, CYP11B2, CYP17A1, CYP19A1, CYP1A1, CYP1A2, CYP1B1, CYP21A2, CYP24A1, CYP27A1, CYP27B1, CYP2A13, CYP2A6, CYP2C18, CYP2C19, CYP2C8, CYP2C9, CYP2D6, CYP2E1, CYP2F1, CYP39A1, CYP3A4, CYP3A43, CYP3A5, CYP3A7, CYP46A1, CYP4A11, CYP4F12, CYP4F2, CYP4F3, CYP4F8, CYP51A1, CYP7A1, CYP7B1, CYP8B1, DAD1, DAO, DBH, DBT, DCK, DCT, DCTD, DCXR, DDC, DDO, DDOST, DEGS1, DGAT1, DGAT2, DGKA, DGKB, DGKD, DGKE, DGKG, DGKH, DGKI, DGKQ, DGKZ, DGUOK, DHCR24, DHCR7, DHFR, DHODH, DLAT, DLD, DLST, DMGDH, DNMT1, DNMT3A, DNMT3B, DOLPP1, DOT1L, DPAGT1, DPM1, DPM2, DPM3, DPYD, DPYS, DPYSL2, DPYSL3, DTYMK, DUOX1, DUOX2, DUT, EBP, ECH1, ECHDC2, ECHS1, ECI1, EHHADH, EHMT1, EHMT2, ELOVL4, ENGASE, ENO1, ENO2, ENO3, ENPP1, ENPP2, ENPP3, ENTPD1, ENTPD2, ENTPD3, ENTPD4, ENTPD5, ENTPD6, EPX, ESD, ETFA, ETFB, ETFDH, ETNK1, ETNK2, ETNPPL, EXT1, EXT2, EXTL2, EXTL3, FADS1, FADS2, FAH, FASN, FBP1, FBP2, FCSK, FDFT1, FDPS, FECH, FH, FLAD1, FOLR1, FOLR3, FPGS, FPGT, FTCD, FUCA1, FUCA2, FUT1, FUT3, FUT8, FUT9, G6PC1, G6PC2, G6PC3, G6PD, GAA, GAD1, GAD2, GAL3ST1, GALC, GALE, GALK1, GALK2, GALNS, GALNT1, GALNT10, GALNT11, GALNT12, GALNT13, GALNT14, GALNT15, GALNT2, GALNT3, GALNT4, GALNT5, GALNT6, GALNT7, GALNT8, GALNT9, GALT, GAMT, GANC, GAPDH, GAPDHS, GART, GATM, GBA1, GBA3, GBE1, GBGT1, GCAT, GCDH, GCH1, GCK, GCLC, GCLM, GCNT1, GCNT2, GCNT3, GCNT4, GCSH, GDA, GFPT1, GFPT2, GFUS, GGH, GGPS1, GGT1, GGT5, GK, GK2, GLA, GLB1, GLCE, GLDC, GLO1, GLRX, GLRX2, GLS, GLS2, GLUD1, GLUD2, GLUL, GMDS, GMPPA, GMPR, GMPR2, GMPS, GNE, GNMT, GNPAT, GNPDA1, GNPDA2, GNPNAT1, GNS, GOT1, GOT2, GPAM, GPAT4, GPD1, GPD2, GPI, GPT, GPT2, GPX1, GPX2, GPX3, GPX4, GPX6, GRHPR, GSR, GSS, GSTM1, GSTZ1, GUCY1A1, GUCY1A2, GUCY1B1, GUCY2C, GUCY2D, GUCY2F, GUK1, GUSB, GYG1, GYG2, GYS1, GYS2, H6PD, HAAO, HADH, HADHA, HADHB, HAGH, HAGHL, HAL, HAO1, HAO2, HAS1, HAS2, HAS3, HDC, HEXA, HEXB, HGD, HIBADH, HIBCH, HK1, HK2, HK3, HKDC1, HLCS, HMBS, HMGCL, HMGCLL1, HMGCR, HMGCS1, HMGCS2, HMOX1, HMOX2, HNMT, HPD, HPGDS, HPRT1, HS2ST1, HS3ST1, HS3ST2, HS3ST3A1, HS3ST3B1, HS3ST4, HS3ST5, HS3ST6, HS6ST1, HS6ST2, HS6ST3, HSD11B1, HSD11B2, HSD17B1, HSD17B10, HSD17B2, HSD17B3, HSD17B4, HSD17B7, HSD17B8, HSD3B1, HSD3B2, HSD3B7, IDH1, IDH2, IDH3A, IDH3B, IDH3G, IDI1, IDI2, IDO1, IDS, IDUA, IMPA1, IMPA2, IMPDH1, IMPDH2, INMT, INPP1, INPP4A, INPP4B, INPP5A, INPP5B, INPP5D, INPP5E, INPP5J, INPPL1, IP6K1, IP6K2, IP6K3, IPMK, IREB2, ISYNA1, ITPA, ITPKA, ITPKB, ITPKC, IVD, KDSR, KHK, KMO, KMT2C, KYAT1, KYNU, LALBA, LCAT, LCT, LDHA, LDHAL6A, LDHAL6B, LDHB, LDHC, LDHD, LGALS13, LGSN, LIPC, LIPF, LIPG, LPL, LRAT, LSS, LTA4H, LTC4S, MAN1A1, MAN1A2, MAN1B1, MAN1C1, MAN2A1, MAN2A2, MAN2B1, MAN2C1, MANBA, MAOA, MAOB, MAT1A, MAT2A, MAT2B, MCAT, MCCC1, MCCC2, MCEE, MDH1, MDH1B, MDH2, ME1, ME2, ME3, MGAM, MGAT1, MGAT2, MGAT3, MGAT4A, MGAT4B, MGAT5, MGLL, MGST2, MGST3, MIOX, MLYCD, MMAA, MMUT, MOGAT1, MOGAT2, MOGS, MOXD1, MPI, MPO, MPST, MSMO1, MTAP, MTHFD1, MTHFD1L, MTHFD2, MTHFR, MTHFS, MTMR3, MTR, MVD, MVK, NADK, NADSYN1, NAGA, NAGK, NAGLU, NAGS, NANS, NDST1, NDST2, NDST3, NDST4, NDUFA1, NDUFA10, NDUFA11, NDUFA12, NDUFA13, NDUFA2, NDUFA3, NDUFA5, NDUFA6, NDUFA7, NDUFA8, NDUFA9, NDUFAB1, NDUFB1, NDUFB10, NDUFB2, NDUFB3, NDUFB4, NDUFB5, NDUFB6, NDUFB7, NDUFB8, NDUFB9, NDUFC1, NDUFC2, NDUFS1, NDUFS2, NDUFS3, NDUFS4, NDUFS5, NDUFS6, NDUFS7, NDUFS8, NDUFV1, NDUFV2, NDUFV3, NEU1, NME1, NME2, NME3, NME4, NME6, NME7, NMNAT1, NMNAT2, NMNAT3, NMRK1, NNMT, NNT, NOS1, NOS2, NOS3, NPR1, NPR2, NSDHL, NSF, NT5C, NT5C1B, NT5C2, NT5C3A, NT5E, NT5M, NUDT2, NUDT5, NUDT9, OAT, OCRL, ODC1, OGDH, OLAH, OPLAH, OTC, OXCT1, OXCT2, P4HA1, P4HA2, P4HB, PAFAH1B1, PAFAH1B2, PAFAH1B3, PAFAH2, PAH, PAICS, PANK1, PANK2, PANK3, PANK4, PAPSS1, PAPSS2, PC, PCBD1, PCCA, PCCB, PCK1, PCK2, PCYT1A, PCYT1B, PCYT2, PDE10A, PDE11A, PDE1A, PDE1B, PDE1C, PDE2A, PDE3A, PDE3B, PDE4A, PDE4B, PDE4C, PDE4D, PDE5A, PDE6A, PDE6B, PDE6C, PDE6D, PDE6G, PDE6H, PDE7A, PDE7B, PDE8A, PDE8B, PDE9A, PDHA1, PDHA2, PDHB, PDHX, PDXK, PDXP, PEMT, PFAS, PFKFB1, PFKFB2, PFKFB3, PFKFB4, PFKL, PFKM, PFKP, PGAM1, PGAM2, PGAP1, PGD, PGK1, PGK2, PGLS, PGM1, PGM2, PGM3, PGS1, PHGDH, PHOSPHO1, PHYH, PI4K2A, PI4KA, PI4KB, PIGA, PIGB, PIGC, PIGF, PIGG, PIGH, PIGK, PIGL, PIGM, PIGN, PIGO, PIGP, PIGS, PIGT, PIGU, PIGV, PIGX, PIGZ, PIK3C2A, PIK3C2B, PIK3C2G, PIK3C3, PIK3CA, PIK3CB, PIK3CD, PIK3CG, PIK3R1, PIK3R2, PIK3R3, PIK3R5, PIKFYVE, PIP4K2A, PIP4K2B, PIP4K2C, PIP5K1A, PIP5K1B, PIP5K1C, PIPOX, PISD, PKLR, PKM, PLA2G10, PLA2G12A, PLA2G1B, PLA2G2A, PLA2G2D, PLA2G2E, PLA2G2F, PLA2G3, PLA2G4A, PLA2G5, PLA2G6, PLA2G7, PLCB1, PLCB2, PLCB3, PLCB4, PLCD1, PLCD3, PLCD4, PLCE1, PLCG1, PLCG2, PLCH1, PLCH2, PLCL1, PLCXD2, PLCZ1, PLD1, PLD2, PLOD1, PLOD2, PLOD3, PLPBP, PLPP1, PMM1, PMM2, PMVK, PNLIP, PNLIPRP1, PNLIPRP2, PNMT, PNP, PNPLA4, PNPO, PPA1, PPA2, PPAT, PPCDC, PPCS, PPOX, PRDX1, PRDX2, PRDX3, PRODH, PRODH2, PRPS1, PRPS1L1, PRPS2, PSAT1, PSPH, PTDSS1, PTDSS2, PTEN, PTGDS, PTGES, PTGES2, PTGIS, PTGR3, PTGS1, PTGS2, PTS, PYCR1, PYCR2, PYCR3, PYGB, PYGL, PYGM, QDPR, QPRT, RBKS, RDH10, RDH11, RDH12, RDH13, RDH14, RDH16, RDH5, RDH8, RENBP, RFK, RHAG, RHBG, RPE, RPIA, RPN1, RPN2, RRM1, RRM2, RWDD2A, SARDH, SAT1, SAT2, SC5D, SCD, SCLY, SCP2, SDHA, SDHB, SDHC, SDHD, SDR16C5, SDS, SEC11A, SEC11C, SEPHS1, SEPHS2, SETD7, SETDB1, SETDB2, SGMS1, SGPL1, SGPP1, SGSH, SHMT1, SHMT2, SI, SLC10A1, SLC10A2, SLC12A1, SLC12A2, SLC12A3, SLC12A4, SLC12A5, SLC12A6, SLC12A7, SLC13A1, SLC13A2, SLC13A3, SLC13A4, SLC13A5, SLC14A1, SLC14A2, SLC15A2, SLC16A1, SLC16A10, SLC16A2, SLC16A3, SLC16A7, SLC16A8, SLC17A1, SLC17A2, SLC17A3, SLC17A4, SLC17A5, SLC17A6, SLC17A7, SLC17A8, SLC18A1, SLC18A2, SLC18A3, SLC19A1, SLC19A2, SLC19A3, SLC1A1, SLC1A2, SLC1A3, SLC1A4, SLC1A5, SLC1A6, SLC1A7, SLC20A1, SLC20A2, SLC22A1, SLC22A2, SLC22A3, SLC22A4, SLC22A5, SLC23A1, SLC23A2, SLC24A1, SLC24A2, SLC24A3, SLC24A4, SLC25A1, SLC25A10, SLC25A11, SLC25A12, SLC25A13, SLC25A14, SLC25A15, SLC25A16, SLC25A18, SLC25A19, SLC25A2, SLC25A20, SLC25A21, SLC25A22, SLC25A26, SLC25A27, SLC25A3, SLC25A4, SLC25A5, SLC25A6, SLC26A1, SLC26A11, SLC26A2, SLC26A3, SLC26A4, SLC26A6, SLC26A7, SLC26A8, SLC26A9, SLC27A1, SLC27A2, SLC27A3, SLC27A4, SLC27A5, SLC28A1, SLC28A2, SLC28A3, SLC29A1, SLC29A2, SLC29A3, SLC2A1, SLC2A10, SLC2A11, SLC2A12, SLC2A13, SLC2A14, SLC2A2, SLC2A3, SLC2A4, SLC2A5, SLC2A6, SLC2A7, SLC2A8, SLC2A9, SLC32A1, SLC33A1, SLC34A1, SLC34A2, SLC34A3, SLC35A1, SLC35A2, SLC35A3, SLC35B2, SLC35B4, SLC35C1, SLC35D1, SLC35D2, SLC36A1, SLC37A4, SLC38A1, SLC38A2, SLC38A3, SLC38A4, SLC38A5, SLC3A1, SLC3A2, SLC43A1, SLC46A1, SLC4A1, SLC4A10, SLC4A2, SLC4A3, SLC4A4, SLC4A5, SLC4A7, SLC4A8, SLC4A9, SLC5A1, SLC5A10, SLC5A11, SLC5A12, SLC5A2, SLC5A5, SLC5A6, SLC5A7, SLC5A8, SLC5A9, SLC6A1, SLC6A11, SLC6A12, SLC6A13, SLC6A14, SLC6A2, SLC6A3, SLC6A4, SLC6A5, SLC6A6, SLC6A7, SLC6A8, SLC6A9, SLC7A1, SLC7A10, SLC7A11, SLC7A2, SLC7A3, SLC7A5, SLC7A6, SLC7A7, SLC7A8, SLC7A9, SLC8A1, SLC8A2, SLC8A3, SLC9A1, SLC9A2, SLC9A3, SLC9A4, SLC9A5, SLC9A7, SLC9A8, SLCO1A2, SLCO1B1, SLCO1B3, SLCO1C1, SLCO2A1, SLCO2B1, SLCO3A1, SLCO4A1, SMPD3, SMS, SOAT1, SOD1, SOD2, SOD3, SORD, SPCS1, SPCS2, SPCS3, SPHK2, SPR, SPTLC1, SPTLC2, SQLE, SRD5A1, SRD5A2, SRM, ST3GAL1, ST3GAL2, ST3GAL3, ST3GAL4, ST3GAL5, ST3GAL6, ST6GAL1, ST6GALNAC1, ST6GALNAC2, ST6GALNAC3, ST6GALNAC5, ST6GALNAC6, ST8SIA1, ST8SIA5, STARD3, STS, SUCLA2, SUCLG1, SUCLG2, SULT1A1, SULT1A2, SULT1A3, SULT1A4, SULT1E1, SULT2A1, SULT2B1, SUOX, SUV39H1, SUV39H2, SYNJ1, SYNJ2, TALDO1, TAT, TBXAS1, TCIRG1, TDO2, TGDS, TH, THNSL1, THTPA, TK1, TK2, TKT, TKTL1, TKTL2, TM7SF2, TMLHE, TPH1, TPH2, TPI1, TPK1, TPO, TRDMT1, TREH, TST, TUBA8, TUSC3, TXNRD1, TXNRD2, TXNRD3, TYMP, TYMS, TYR, TYRP1, UAP1, UAP1L1, UCK1, UCK2, UCP1, UCP2, UCP3, UEVLD, UGCG, UGDH, UGP2, UGT1A10, UGT1A8, UGT2B17, UGT2B28, UGT2B4, UGT2B7, UMPS, UPB1, UPP1, UQCR10, UQCR11, UQCRB, UQCRC1, UQCRC2, UQCRFS1, UQCRH, UQCRQ, UROC1, UROD, UROS, UST, UXS1, VNN1, XDH, XYLB, XYLT1, XYLT2
Column: 41598_2020_80561_MOESM1_ESM.xlsx-Gene_knockdown_effect-Title_Exploring_gene_knockout_strategies_to_identify_potential_drug_targets_using_genome-scale_metabolic_models
Caption: responsible for very low growth rate in our knockout cancer models (see Supplementary File **S1**)  Supplementary Information 1

Genes (13): ACACA, ACACB, CYC1, MT-CYB, SOAT1, UQCR10, UQCR11, UQCRB, UQCRC1, UQCRC2, UQCRFS1, UQCRH, UQCRQ
Column: 41598_2020_Article_80561.nxml--Gene_symbol
Caption: models26 were built from a global reconstruction (Recon 2), which contains 7440 reactions and 2**1**  Gene ID, gene symbol and the corresponding average value of the biomass metabolic score (BRS) across 60 cancer cell-line models of the cancer specific drug targetsUQCR11CYC1UQCRQUQCR10ACACAACACBMT-CYBSOAT1UQCRBUQCRC1UQCRC2UQCRFS1UQCRH

Paper: PMC7794450
